Paper: PMC12855860
Source: Rummagene, which extracts columns of genes from supplementary tables. Genes are given as human symbols even where the study used another organism, and not in the table's order.

Column: 41698_2025_1252_MOESM1_ESM.pdf-17-4T1-RICH1_OE_vs_4T1-NC
Genes (14): CXCL11, CCL7, CCL24, IL10, CXCL9, IL4, IL13, CSF2, CCL2, CCL21, CCL19, CCL25, CXCL10, IFNG
